Paper: PMC13813969
Gene lists read by software from the paper's tables and supplementary files (Rummagene). Names were converted to human gene symbols, whatever the organism studied; row order is not kept.

Column: NIHMS2215621-supplement-MMC5.xlsx-in-Table_S4_Signature_values_for_IFN1_related_to_figure_7
Genes (66): ADAR BST2 EGR1 EPSTI1 GBP2 HERC5 HLA-A HLA-B HLA-C HLA-E HLA-F HLA-G IFI27 IFI35 IFI44 IFI44L IFI6 IFIT1 IFIT2 IFIT3 IFITM1 IFITM2 IFITM3 IFNAR1 IFNAR2 IKBKE IP6K2 IRF1 IRF2 IRF3 IRF4 IRF5 IRF6 IRF7 IRF9 ISG15 ISG20 JAK1 LAMP3 LY6E MX1 MX2 OAS1 OAS2 OAS3 OASL PLSCR1 PSMB8 PTPN1 PTPN6 RNASEL RSAD2 RTP4 SAMHD1 SHMT2 SIGLEC1 SOCS1 SOCS3 SP100 SPATS2L STAT1 STAT2 TRIM56 TYK2 USP18 XAF1

Column: NIHMS2215621-supplement-MMC6.xlsx-in-Table_S5_Signature_values_for_STING_related_to_figure_7
Genes (19): APOBEC3B CALB2 CCL5 CGAS CMPK2 DHX58 ENPP1 GBP5 HAP1 HOPX IFIT1 IFIT2 IL15 OAS3 OASL RGS16 RSAD2 SAP30 TREX1
